Gene lists read by software from the paper's tables and supplementary files (Rummagene). Names were converted to human gene symbols, whatever the organism studied; row order is not kept.

Genes (94): ADAM9, ANGPT1, APOD, APP, ARSB, ART3, B3GALT2, B3GNT5, B4GALT4, BCL6, CAV1, CAV2, CD44, CHSY1, COL11A1, COL16A1, COL18A1, COL27A1, COL4A2, COL5A1, CSGALNACT1, CSPG4, CSPG5, CTSL, DAG1, DDR2, EDIL3, EPHA3, EPHB1, EXT2, EXTL1, FERMT2, FLT1, FOXC1, FSCN1, FUT8, GALNT10, GALNT2, GALNT7, GNS, GPC3, GPC6, GSK3B, GXYLT2, HAS3, HEXB, HPN, HS3ST1, HS6ST2, HSPG2, HTRA1, ICAM1, ID1, IGF1R, IL15, ITGA9, ITGB3, ITGB5, ITIH5, LAMA4, LAMC1, MACF1, MAN1A2, MAN2A2, MKLN1, MYL9, NFKB1, P4HA1, PDGFRA, PHLDA1, POFUT2, POMT2, PPM1F, PREX1, PRKCA, PXN, PXYLP1, RAP1A, RECK, RPN1, SDC2, SDC3, SDC4, SDF2, SERPINE1, SHC4, SPARC, ST3GAL1, ST3GAL2, ST8SIA5, STT3B, TIAM1, VCAN, ZYX
Column: elife-63093-supp4.xlsx-boundECM-Unnamed_16; elife-63093-supp4.xlsx-boundECM-Unnamed_17
Caption: the same antibody as used here (Supplementary file 3) and HA-MITF ChIP-seq 501Mel cells (**Supplementary file 4**)  HA-MITF ChIP-seq in the 501Mel cell line and bound ECM genes

Genes (691): ABHD2, ABLIM2, ACOT13, ACOT7, ACSF2, ACVR1, ADAM17, ADAM9, ADAMTS17, ADD3, ADGRB1, ADGRG6, ADORA2B, ADSS2, AFF2, AFTPH, AGO1, AK4, AKAP9, AKT3, ALDH3A2, ALDH7A1, AMIGO2, AMOTL1, ANGPT1, ANKS1A, ANO6, AOPEP, AP2S1, APOD, APP, APPBP2, APPL2, ARFIP1, ARHGAP35, ARHGAP5, ARNT2, ARRDC3, ARRDC4, ARSK, ART3, ASB1, ASB9, ATF6, ATP10B, ATP10D, ATP1B3, ATRAID, ATRN, ATRNL1, AUTS2, B3GALT1, B4GALNT3, BAZ2A, BAZ2B, BBS12, BBX, BCAR3, BCL6, BCL9, BFSP1, BHLHE40, BICD1, BMP2, BMP8B, BMPER, BMPR1A, BOD1, BTD, BTG1, C1GALT1C1, C1orf21, C22orf23, C5orf15, CADPS, CAPN5, CAPRIN2, CASK, CAV1, CAV2, CBX5, CBX7, CCDC186, CCDC25, CCPG1, CCR1, CD44, CD46, CD58, CD82, CD99L2, CDC42EP3, CDH2, CDK19, CDK6, CDKN2B, CEMIP, CEP170, CEP85L, CFAP20, CFAP20DC, CHD2, CHL1, CHN1, CHRNA6, CHSY1, CLASP1, CLIC4, CLK4, CLMN, CLN5, CLN8, CLSTN1, CNIH3, CNTN6, COL16A1, COL22A1, COLGALT2, CORO2B, COTL1, CREB3, CREBRF, CRIM1, CSGALNACT1, CSMD3, CSPG4, CST1, CTDSP2, CTNNBIP1, CTSB, CUBN, CX3CL1, CXXC5, CYB5R2, CYP27C1, DAAM2, DAB2IP, DAG1, DCBLD1, DCBLD2, DCC, DDIT4, DDR2, DDX5, DEPTOR, DGUOK, DISP1, DIXDC1, DLX1, DLX2, DNAH9, DNAJB4, DNAJC10, DNAJC3, DNASE1L1, DOCK4, DOCK5, DPYSL3, DRAP1, DST, DUSP1, DUSP5, DYNC2LI1, ECE1, EDEM1, EDIL3, EDNRB, EFHC1, EFR3B, EGR3, EHBP1, EHD1, ELMO1, EMC10, EMILIN1, EMP2, EMSY, ENAH, ENC1, ENPP1, ENTPD4, ENTREP2, EPHA3, EPHB1, EPHB3, ERBB3, ERCC1, ERGIC1, ERGIC2, ERP44, ERRFI1, ETFB, ETV1, ETV5, ETV6, EXTL1, EYA1, FAF2, FAM110B, FAM135B, FAM168A, FANCL, FARP2, FAXDC2, FBXL20, FEM1C, FGF1, FGF13, FICD, FKBP14, FLRT3, FNBP1, FNBP1L, FNDC3B, FNTB, FOXC1, FREM2, FRMD6, FSCN1, FUT8, FZD1, FZD4, FZD6, FZD8, G6PC3, GABARAPL1, GALNT10, GALNT2, GALNT7, GAPDH, GAREM1, GAS7, GASK1B, GBE1, GBP2, GGCX, GGPS1, GLI3, GNAQ, GNAS, GNE, GNG12, GNG2, GNS, GPAT3, GPATCH2, GPR107, GPR155, GRAP2, GREB1L, GRK6, GSK3B, GTF2H5, GULP1, GXYLT2, HAPLN1, HAS3, HBP1, HEG1, HEXB, HEY1, HIPK2, HIVEP3, HKDC1, HM13, HMCN1, HSPA13, HSPA5, HSPG2, HTRA1, HYOU1, ID1, IFI16, IFNAR1, IFNGR2, IFT70A, IFT80, IGF1R, IGF2BP3, IKBIP, IL10, INPP5F, INTS10, IQGAP2, IRS1, IRS2, ITGA6, ITGA9, ITGB3, ITGB5, ITIH5, ITIH6, ITPR2, ITPRID2, ITSN1, JAZF1, JMY, KALRN, KCNJ10, KCNMA1, KCTD15, KDM3A, KDM7A, KHDRBS3, KIAA0513, KIAA1549L, KIF13A, KIF13B, KIF16B, KIF5C, KIF6, KIRREL1, KLF9, KLHL28, KLHL29, KLHL36, KRCC1, KREMEN1, LAMA4, LAMB1, LAMB3, LAMC1, LAPTM4A, LEF1, LIMD1, LIMK2, LINGO2, LIX1L, LMAN2, LMAN2L, LMO7, LPP, LRATD2, LRP2, LRP6, LRP8, LRRC28, LRRC8D, LRRK2, LSAMP, MACF1, MAF, MAGED1, MAGED2, MAGI1, MAML1, MAML3, MAN1A2, MAN2A2, MANBA, MANF, MAP2, MAP3K9, MAP4K4, MAPK8, MAPRE3, MARCKSL1, MATN2, MBNL2, MBOAT1, MEGF8, MEGF9, MGAM2, MIA, MKLN1, MMP16, MOCOS, MOCS2, MOSPD2, MOXD1, MPZ, MPZL1, MRFAP1, MRNIP, MRPL37, MRTFA, MSANTD4, MT1X, MTBP, MTERF1, MTR, MTSS2, MTUS1, MUC5B, MYEOV, MYO3B, MYPN, NABP1, NBEA, NBPF14, NCALD, NCOA3, NCSTN, NDFIP1, NFE2L1, NFKB1, NIPA1, NIPAL3, NLGN1, NPAS1, NPTN, NQO1, NQO2, NR3C1, NREP, NRG1, NRP1, NRP2, NRXN3, NSD1, NTM, NUDT4, OAF, OMG, OSBP2, OSBPL10, OSBPL6, OSTC, OTULINL, OXCT1, P3H1, PALS1, PAM, PAQR8, PARP8, PC, PCDH7, PCDH9, PCM1, PDCD4, PDE7B, PDGFRA, PDGFRL, PDIA3, PDIA4, PDIA5, PDIA6, PDLIM7, PEDS1, PEG10, PELI1, PFKFB4, PGAP1, PGCKA1, PGD, PHC2, PHLDA1, PHLPP1, PIAS3, PIK3R1, PITPNM2, PLAT, PLEC, PLEKHA1, PLEKHA4, PLOD1, PLPP3, PMEPA1, POFUT2, POLK, POLR3GL, POMT2, PPIC, PPM1F, PPM1J, PPP1R14C, PPP1R9A, PPP2R2B, PPP4R3B, PRAF2, PREP, PREX1, PRKCA, PRKG1, PRNP, PRSS35, PTGFRN, PTPA, PTPN4, PTPRM, PUF60, PXDN, PXN, PXYLP1, QKI, RAB11FIP4, RAB22A, RAB3B, RAB5A, RABGAP1, RALB, RASSF8, RBFOX2, RBM20, RBMS3, RCAN1, RCAN3, RDH11, RECK, RELL1, RERE, RFFL, RHOC, RIPK4, RMDN1, RND3, RNF150, RNF43, RNF44, ROBO1, ROR1, RPN1, RPN2, RRBP1, RSF1, RSPH3, RUNX1, S100A2, S100B, SAT1, SCAF11, SCARB2, SCCPDH, SDC1, SDC4, SDHC, SEL1L, SELENON, SELENOT, SEMA3B, SEMA3C, SEMA4C, SEMA6D, SERINC5, SERPINA3, SERPINE1, SERPINE2, SERTAD1, SESN3, SGCD, SGCE, SGMS1, SH3BGRL3, SH3BP5, SHC1, SHC4, SHISA4, SHROOM4, SIPA1L1, SLAIN1, SLC11A2, SLC18A1, SLC20A1, SLC25A37, SLC26A2, SLC2A3, SLC35F1, SLC37A3, SLC38A2, SLC48A1, SLC4A4, SLC4A7, SLC7A8, SLFN5, SLK, SMIM14, SMIM3, SNTB1, SNX1, SORCS1, SORCS2, SOX5, SP1, SPARC, SPATA6, SPATS2L, SPRED1, SPRY2, SPRY4, SPTAN1, SPTBN1, SPTLC2, SREBF1, SRPX, SSR1, ST3GAL1, ST3GAL2, ST8SIA1, STAT3, STIM2, STK11IP, STK24, STPG1, STRA6, STT3B, SUFU, SULT1A1, SYNM, SYT6, TAB2, TAFA3, TAMALIN, TANC2, TBC1D10A, TBX2, TBX3, TCAF1, TCAF2, TCEANC2, TCTN3, TDRKH, TENT5A, TET3, TGFA, THBS1, THEM4, THRB, TIAM1, TIMP3, TIPARP, TLE4, TM2D2, TM4SF1, TM9SF4, TMED4, TMED7-TICAM2, TMEM123, TMEM170B, TMEM229B, TMEM47, TMEM63A, TMEM87B, TMTC2, TNC, TNFRSF19, TNFRSF1A, TNFSF9, TNKS, TOM1L2, TRABD2B, TRAF1, TRIB1, TRIB2, TRIM24, TRIM62, TRIM9, TRNP1, TRPM3, TRPM8, TSC22D1, TSHZ2, TSPAN7, TTBK2, TTC39C, TTLL7, TUBB2A, TXNDC12, TXNIP, UACA, UAP1, UBFD1, UBXN4, UGGT1, UGGT2, UNC80, USP53, VAPB, VCAN, VIM, VMP1, WBP1, WDFY2, WFS1, WIPF1, WRNIP1, WWP2, WWTR1, XYLB, YPEL2, ZCCHC24, ZFP36L1, ZKSCAN1, ZMIZ1, ZNF326, ZNF536, ZNF700, ZNF862, ZNRF3, ZP3, ZRANB3, ZSWIM6
Column: elife-63093-supp2.xlsx-inducedbound-Unnamed_21
Caption: from the TSS, 3’UTR or intronic regions of 8288 genes (Figure 2—figure supplement 1a; **Supplementary file 2**)  MITF CUT-and-RUN targets in SkMel28 cell lines.MITF targets in differentially expressed genes in ∆MITF-X6 vs. SkMel28

Genes (692): ABHD2, ABLIM2, ACOT13, ACOT7, ACSF2, ACVR1, ADAM17, ADAM9, ADAMTS17, ADD3, ADGRB1, ADGRG6, ADORA2B, ADSS2, AFF2, AFTPH, AGO1, AK4, AKAP9, AKT3, ALDH3A2, ALDH7A1, AMIGO2, AMOTL1, ANGPT1, ANKS1A, ANO6, AOPEP, AP2S1, APOD, APP, APPBP2, APPL2, ARFIP1, ARHGAP35, ARHGAP5, ARNT2, ARRDC3, ARRDC4, ARSK, ART3, ASB1, ASB9, ATF6, ATP10B, ATP10D, ATP1B3, ATRAID, ATRN, ATRNL1, AUTS2, B3GALT1, B4GALNT3, BAZ2A, BAZ2B, BBS12, BBX, BCAR3, BCL6, BCL9, BFSP1, BHLHE40, BICD1, BMP2, BMP8B, BMPER, BMPR1A, BOD1, BTD, BTG1, C1GALT1C1, C1orf21, C22orf23, C5orf15, CADPS, CAPN5, CAPRIN2, CASK, CAV1, CAV2, CBX5, CBX7, CCDC186, CCDC25, CCPG1, CCR1, CD44, CD46, CD58, CD82, CD99L2, CDC42EP3, CDH2, CDK19, CDK6, CDKN2B, CEMIP, CEP170, CEP85L, CFAP20, CFAP20DC, CHD2, CHL1, CHN1, CHRNA6, CHSY1, CLASP1, CLIC4, CLK4, CLMN, CLN5, CLN8, CLSTN1, CNIH3, CNTN6, COL16A1, COL22A1, COLGALT2, CORO2B, COTL1, CREB3, CREBRF, CRIM1, CSGALNACT1, CSMD3, CSPG4, CST1, CTDSP2, CTNNBIP1, CTSB, CUBN, CX3CL1, CXXC5, CYB5R2, CYP27C1, DAAM2, DAB2IP, DAG1, DCBLD1, DCBLD2, DCC, DDIT4, DDR2, DDX5, DEPTOR, DGUOK, DISP1, DIXDC1, DLX1, DLX2, DNAH9, DNAJB4, DNAJC10, DNAJC3, DNASE1L1, DOCK4, DOCK5, DPYSL3, DRAP1, DST, DUSP1, DUSP5, DYNC2LI1, ECE1, EDEM1, EDIL3, EDNRB, EFHC1, EFR3B, EGR3, EHBP1, EHD1, ELMO1, EMC10, EMILIN1, EMP2, EMSY, ENAH, ENC1, ENPP1, ENTPD4, ENTREP2, EPHA3, EPHB1, EPHB3, ERBB3, ERCC1, ERGIC1, ERGIC2, ERP44, ERRFI1, ETFB, ETV1, ETV5, ETV6, EXTL1, EYA1, FAF2, FAM110B, FAM135B, FAM168A, FANCL, FARP2, FAXDC2, FBXL20, FEM1C, FGF1, FGF13, FICD, FKBP14, FLRT3, FNBP1, FNBP1L, FNDC3B, FNTB, FOXC1, FREM2, FRMD6, FSCN1, FUT8, FZD1, FZD4, FZD6, FZD8, G6PC3, GABARAPL1, GALNT10, GALNT2, GALNT7, GAPDH, GAREM1, GAS7, GASK1B, GBE1, GBP2, GGCX, GGPS1, GLI3, GNAQ, GNAS, GNE, GNG12, GNG2, GNS, GPAT3, GPATCH2, GPR107, GPR155, GRAP2, GREB1L, GRK6, GSK3B, GTF2H5, GULP1, GXYLT2, HAPLN1, HAS3, HBP1, HEG1, HEXB, HEY1, HIPK2, HIVEP3, HKDC1, HM13, HMCN1, HSPA13, HSPA5, HSPG2, HTRA1, HYOU1, ID1, IFI16, IFNAR1, IFNGR2, IFT70A, IFT80, IGF1R, IGF2BP3, IKBIP, IL10, INPP5F, INTS10, IQGAP2, IRS1, IRS2, ITGA6, ITGA9, ITGB3, ITGB5, ITIH5, ITIH6, ITPR2, ITPRID2, ITSN1, JAZF1, JMY, KALRN, KCNJ10, KCNMA1, KCTD15, KDM3A, KDM7A, KHDRBS3, KIAA0513, KIAA1549L, KIF13A, KIF13B, KIF16B, KIF5C, KIF6, KIRREL1, KLF9, KLHL28, KLHL29, KLHL36, KRCC1, KREMEN1, LAMA4, LAMB1, LAMB3, LAMC1, LAPTM4A, LEF1, LIMD1, LIMK2, LINGO2, LIX1L, LMAN2, LMAN2L, LMO7, LPP, LRATD2, LRP2, LRP6, LRP8, LRRC28, LRRC8D, LRRK2, LSAMP, MACF1, MAF, MAGED1, MAGED2, MAGI1, MAML1, MAML3, MAN1A2, MAN2A2, MANBA, MANF, MAP2, MAP3K9, MAP4K4, MAPK8, MAPRE3, MARCKSL1, MATN2, MBNL2, MBOAT1, MEGF8, MEGF9, MGAM2, MIA, MKLN1, MMP16, MOCOS, MOCS2, MOSPD2, MOXD1, MPZ, MPZL1, MRFAP1, MRNIP, MRPL37, MRTFA, MSANTD4, MT1X, MTBP, MTERF1, MTR, MTSS2, MTUS1, MUC5B, MYEOV, MYO3B, MYPN, NABP1, NBEA, NBPF14, NCALD, NCOA3, NCSTN, NDFIP1, NFE2L1, NFKB1, NIPA1, NIPAL3, NLGN1, NOMO2, NPAS1, NPTN, NQO1, NQO2, NR3C1, NREP, NRG1, NRP1, NRP2, NRXN3, NSD1, NTM, NUDT4, OAF, OMG, OSBP2, OSBPL10, OSBPL6, OSTC, OTULINL, OXCT1, P3H1, PALS1, PAM, PAQR8, PARP8, PC, PCDH7, PCDH9, PCM1, PDCD4, PDE7B, PDGFRA, PDGFRL, PDIA3, PDIA4, PDIA5, PDIA6, PDLIM7, PEDS1, PEG10, PELI1, PFKFB4, PGAP1, PGCKA1, PGD, PHC2, PHLDA1, PHLPP1, PIAS3, PIK3R1, PITPNM2, PLAT, PLEC, PLEKHA1, PLEKHA4, PLOD1, PLPP3, PMEPA1, POFUT2, POLK, POLR3GL, POMT2, PPIC, PPM1F, PPM1J, PPP1R14C, PPP1R9A, PPP2R2B, PPP4R3B, PRAF2, PREP, PREX1, PRKCA, PRKG1, PRNP, PRSS35, PTGFRN, PTPA, PTPN4, PTPRM, PUF60, PXDN, PXN, PXYLP1, QKI, RAB11FIP4, RAB22A, RAB3B, RAB5A, RABGAP1, RALB, RASSF8, RBFOX2, RBM20, RBMS3, RCAN1, RCAN3, RDH11, RECK, RELL1, RERE, RFFL, RHOC, RIPK4, RMDN1, RND3, RNF150, RNF43, RNF44, ROBO1, ROR1, RPN1, RPN2, RRBP1, RSF1, RSPH3, RUNX1, S100A2, S100B, SAT1, SCAF11, SCARB2, SCCPDH, SDC1, SDC4, SDHC, SEL1L, SELENON, SELENOT, SEMA3B, SEMA3C, SEMA4C, SEMA6D, SERINC5, SERPINA3, SERPINE1, SERPINE2, SERTAD1, SESN3, SGCD, SGCE, SGMS1, SH3BGRL3, SH3BP5, SHC1, SHC4, SHISA4, SHROOM4, SIPA1L1, SLAIN1, SLC11A2, SLC18A1, SLC20A1, SLC25A37, SLC26A2, SLC2A3, SLC35F1, SLC37A3, SLC38A2, SLC48A1, SLC4A4, SLC4A7, SLC7A8, SLFN5, SLK, SMIM14, SMIM3, SNTB1, SNX1, SORCS1, SORCS2, SOX5, SP1, SPARC, SPATA6, SPATS2L, SPRED1, SPRY2, SPRY4, SPTAN1, SPTBN1, SPTLC2, SREBF1, SRPX, SSR1, ST3GAL1, ST3GAL2, ST8SIA1, STAT3, STIM2, STK11IP, STK24, STPG1, STRA6, STT3B, SUFU, SULT1A1, SYNM, SYT6, TAB2, TAFA3, TAMALIN, TANC2, TBC1D10A, TBX2, TBX3, TCAF1, TCAF2, TCEANC2, TCTN3, TDRKH, TENT5A, TET3, TGFA, THBS1, THEM4, THRB, TIAM1, TIMP3, TIPARP, TLE4, TM2D2, TM4SF1, TM9SF4, TMED4, TMED7-TICAM2, TMEM123, TMEM170B, TMEM229B, TMEM47, TMEM63A, TMEM87B, TMTC2, TNC, TNFRSF19, TNFRSF1A, TNFSF9, TNKS, TOM1L2, TRABD2B, TRAF1, TRIB1, TRIB2, TRIM24, TRIM62, TRIM9, TRNP1, TRPM3, TRPM8, TSC22D1, TSHZ2, TSPAN7, TTBK2, TTC39C, TTLL7, TUBB2A, TXNDC12, TXNIP, UACA, UAP1, UBFD1, UBXN4, UGGT1, UGGT2, UNC80, USP53, VAPB, VCAN, VIM, VMP1, WBP1, WDFY2, WFS1, WIPF1, WRNIP1, WWP2, WWTR1, XYLB, YPEL2, ZCCHC24, ZFP36L1, ZKSCAN1, ZMIZ1, ZNF326, ZNF536, ZNF700, ZNF862, ZNRF3, ZP3, ZRANB3, ZSWIM6
Column: elife-63093-supp2.xlsx-inducedbound-Unnamed_22

Genes (528): ABCB5, ABCC5, ABCD1, ACADSB, ACAN, ACTN1, ADAMTS3, ADISSP, ADM, AFF3, AFG3L2, AHRR, AIFM1, AK2, AK5, AKAP1, AKAP12, AKR1A1, AMDHD2, AMPH, ANKRD27, ANKRD33B, ANKRD44, ANKS1B, ANXA5, AP1S2, AP3M2, AP5Z1, APOLD1, ARFGAP1, ARHGAP39, ARHGEF4, ARLN, ARSG, ASAH1, ASB2, ASRGL1, ATOH8, ATP6V0D2, ATP6V1C1, ATP6V1G1, ATXN3, BAAT, BAIAP2L1, BCAN, BCAS3, BFAR, BHLHE41, BICD2, BIRC7, BMI1, BMP7, BNC2, BRIX1, C21orf91, C2orf72, C5orf22, CABLES1, CAP2, CAPG, CARD14, CCDC43, CCDC50, CCNG1, CD164, CD63, CD68, CD81, CDC16, CDC20, CDC25A, CDC25B, CDC42BPG, CDH1, CDH4, CDH7, CDK5R1, CDS2, CDV3, CERK, CFAP61, CHAF1B, CHCHD3, CHCHD6, CHMP1B, CHST11, CHSY3, CIPC, CIT, CKMT1A, CLCN7, CLN6, COL6A5, COQ8A, CORO1C, CPPED1, CRTC3, CRY1, CTSD, CYCS, CYP7B1, CYTH3, DAB2, DCLK1, DCLRE1C, DCT, DDX39A, DDX56, DFFA, DGKI, DOCK9, DUS3L, DUSP10, DUSP16, DUSP2, EEA1, EEF2K, EEIG2, EEPD1, EFHD2, EHD4, EIF3K, EIF4A3, EIF4E3, EIF5A2, ELF1, EMILIN2, ENTPD1, EPAS1, EPB41L5, ERICH1, ESRP1, ETS1, EVA1A, EVC, EXOC6B, FAAP20, FADS3, FAM174B, FAM53B, FAM89A, FASTKD1, FBRSL1, FBXL7, FBXO32, FCMR, FGD4, FGF14, FNIP2, FRMD4A, FRMD4B, FTH1, FUS, FYB1, GABRB3, GALNT14, GALNT3, GAPDHS, GATAD2A, GBX2, GDPD5, GK, GMPR, GOLGA4, GOT1, GPAT4, GPR143, GPR153, GPR157, GPR55, GPRC5B, GREB1, GYG1, GYG2, HAS2, HDAC11, HDAC9, HERC5, HHAT, HIBCH, HLA-F, HMG20B, HNRNPD, HNRNPF, HOOK1, HPS3, HSPA14, HSPA4, IDH3A, IFRD1, IL12RB2, IL16, IL17D, IL6R, ILKAP, IMP4, INCENP, INTS3, IRF4, ISM1, ISOC1, ITGB1BP1, ITPKB, IVNS1ABP, JMJD6, JPT1, KAZN, KBTBD11, KBTBD8, KCNAB1, KCNAB2, KCNH1, KCNN2, KCTD7, KHDRBS1, KIAA0930, KIF21A, KIF3C, KIN, KRTAP19-1, LAMC3, LCP2, LDB3, LETMD1, LGALS3, LIMK1, LINS1, LITAF, LNX1, LNX2, LPAR3, LPIN1, LRRFIP1, LUZP1, LYSET, LZTS1, M6PR, MACROH2A1, MAD1L1, MAFB, MALSU1, MAP4K3, MAPKAPK3, MBL2, MBP, MCC, MED15, MED9, MERTK, METTL9, MFSD12, MICAL1, MICAL2, MIMS2, MINDY3, MITF, MLANA, MLPH, MME, MPC1, MREG, MRPL44, MRPS25, MRPS30, MRPS5, MRPS9, MSANTD3, MXRA7, MYO10, MYO1D, MYO5B, MYO9B, NARS1, NARS2, NAV2, NCAPG2, NEDD4L, NF2, NLN, NOP14, NOP56, NOP58, NOPCHAP1, NPAS2, NPM1, NPTXR, NR4A3, NRBF2, NRG3, NRROS, NSG1, NUDCD3, NUP155, NUP93, OCA2, OPA1, OSTM1, OTUD3, P3H2, PABPC1, PACSIN2, PAG1, PARD3, PARP1, PATL1, PCBP1, PDCD10, PDCL3, PDE4DIP, PDXDC1, PDZRN3, PELI2, PEPD, PER3, PGM2L1, PID1, PIK3CD, PIK3R3, PIP4K2A, PKMYT1, PLA2G6, PLAAT1, PLB1, PLCG1, PLEKHA5, PLEKHA7, PLEKHF1, PLEKHG3, PLSCR1, PLXNA2, PLXNC1, POLD2, POLE, POLE4, POLR1D, POLR1E, POLR1F, POU3F1, PPARGC1A, PPARGC1B, PPEF1, PPIA, PPM1K, PPP1CC, PPP2R5A, PRDM7, PRDX1, PRKAR1B, PRKCB, PRKD3, PRKG2, PRMT7, PRPS2, PRR5, PRTG, PRUNE2, PSAT1, PSEN2, PTBP1, PTBP3, PTMA, PTPRG, PUDP, PWP1, PYGL, QDPR, QPCT, RAB27A, RAB32, RAB38, RAF1, RAI1, RALY, RAN, RANBP10, RAP2B, RASEF, RASGRF1, RASSF3, RBM19, RETREG2, RGS1, RGS10, RGS12, RGS20, RHOQ, RINT1, RIPOR2, RNF144A, RNF144B, RNF19B, RNLS, RORB, RPH3A, RPIA, RPL22L1, RPP25, RPS14, RPS2, RPS6KA5, RPS7, RRP1, RUNX3, RYBP, SAMM50, SCARB1, SCIN, SCML4, SCUBE2, SDCBP, SEMA5A, SEMA6A, SERBP1, SERGEF, SET, SETDB2, SETMAR, SGTB, SH3BP1, SH3BP4, SH3PXD2A, SH3PXD2B, SH3TC2, SIN3B, SIRPA, SKP2, SLC15A4, SLC25A13, SLC25A33, SLC35F6, SLC37A2, SLC39A14, SLC45A2, SLC5A4, SLC7A1, SLC7A5, SLC7A6OS, SMCR8, SMIM7, SMPD2, SNAI2, SNCA, SNN, SNX30, SNX8, SNX9, SOAT1, SORL1, SPATS1, SPEF2, SPIRE1, SPRING1, SPSB1, SRSF2, SRSF6, SRSF7, SS18L1, SSU72, ST7, STARD10, STARD7, STAT1, STK32A, STK35, STK39, STX3, STX7, SYK, SYT14, TAFA5, TARS1, TBC1D16, TBC1D2B, TCFL5, TCOF1, TDRD7, TENT4A, TESK2, TGFBRAP1, THUMPD2, TIGAR, TM9SF1, TMCC2, TMEM201, TMEM67, TMEM87A, TMEM98, TNFRSF14, TNS1, TPPP, TRIM63, TRIO, TRPM1, TRPV2, TSC22D2, TSPAN14, TTF2, TTLL12, TTN, TTYH2, TTYH3, UBAP1L, UPP1, URB2, UTP6, VAV3, VDR, VMA12, VPS18, VPS35, VPS41, WASF3, WDR43, WDR72, WEE1, WIPI1, XYLT1, ZBTB24, ZC3H12C, ZCCHC14, ZCCHC9, ZFYVE16, ZFYVE26, ZNF106, ZNF114, ZNF410, ZNF622, ZNF749
Column: elife-63093-supp2.xlsx-reducedbound-Unnamed_22

Genes (530): ABCB5, ABCC5, ABCD1, ACADSB, ACAN, ACTN1, ADAMTS3, ADISSP, ADM, AFF3, AFG3L2, AHRR, AIFM1, AK2, AK5, AKAP1, AKAP12, AKR1A1, AMDHD2, AMPH, ANKRD27, ANKRD33B, ANKRD44, ANKS1B, ANXA5, AP1S2, AP3M2, AP5Z1, APOLD1, ARFGAP1, ARHGAP39, ARHGEF4, ARLN, ARSG, ASAH1, ASB2, ASRGL1, ATOH8, ATP6V0D2, ATP6V1C1, ATP6V1G1, ATXN3, BAAT, BAIAP2L1, BCAN, BCAS3, BFAR, BHLHE41, BICD2, BIRC7, BMI1, BMP7, BNC2, BRIX1, C21orf91, C2orf72, C5orf22, CABLES1, CAP2, CAPG, CARD14, CCDC43, CCDC50, CCNG1, CD164, CD63, CD68, CD81, CDC16, CDC20, CDC25A, CDC25B, CDC42BPG, CDH1, CDH4, CDH7, CDK5R1, CDS2, CDV3, CERK, CFAP61, CHAF1B, CHCHD3, CHCHD6, CHMP1B, CHN2, CHST11, CHSY3, CIPC, CIT, CKMT1A, CLCN7, CLN6, COL6A5, COQ8A, CORO1C, CPPED1, CRTC3, CRY1, CTSD, CYCS, CYP7B1, CYTH3, DAB2, DCLK1, DCLRE1C, DCT, DDX39A, DDX56, DFFA, DGKI, DOCK9, DUS3L, DUSP10, DUSP16, DUSP2, EEA1, EEF2K, EEIG2, EEPD1, EFHD2, EHD4, EIF3K, EIF4A3, EIF4E3, EIF5A2, ELF1, EMILIN2, ENTPD1, EPAS1, EPB41L5, ERICH1, ESRP1, ETS1, EVA1A, EVC, EXOC6B, FAAP20, FADS3, FAM174B, FAM53B, FAM89A, FASTKD1, FBRSL1, FBXL7, FBXO32, FCMR, FGD4, FGF14, FNIP2, FRMD4A, FRMD4B, FTH1, FUS, FYB1, GABRB3, GALNT14, GALNT3, GAPDHS, GATAD2A, GBX2, GDPD5, GK, GMPR, GOLGA4, GOT1, GPAT4, GPR143, GPR153, GPR157, GPR55, GPRC5B, GREB1, GYG1, GYG2, HAS2, HDAC11, HDAC9, HERC5, HHAT, HIBCH, HLA-F, HMG20B, HNRNPD, HNRNPF, HOOK1, HPS3, HSPA14, HSPA4, IDH3A, IFRD1, IL12RB2, IL16, IL17D, IL6R, ILKAP, IMP4, INCENP, INTS3, IRF4, ISM1, ISOC1, ITGB1BP1, ITPKB, IVNS1ABP, JMJD6, JPT1, KAZN, KBTBD11, KBTBD8, KCNAB1, KCNAB2, KCNH1, KCNN2, KCTD7, KHDRBS1, KIAA0930, KIF21A, KIF3C, KIN, KRTAP19-1, LAMC3, LCP2, LDB3, LETMD1, LGALS3, LIMK1, LINS1, LITAF, LNX1, LNX2, LPAR3, LPIN1, LRRFIP1, LUZP1, LYSET, LZTS1, M6PR, MACROH2A1, MAD1L1, MAFB, MALSU1, MAP4K3, MAPKAPK3, MBL2, MBP, MCC, MED15, MED9, MERTK, METTL9, MFSD12, MICAL1, MICAL2, MIMS2, MINDY3, MITF, MLANA, MLPH, MME, MPC1, MREG, MRPL44, MRPS25, MRPS30, MRPS5, MRPS9, MSANTD3, MXRA7, MYO10, MYO1D, MYO5B, MYO9B, NARS1, NARS2, NAV2, NBL1, NCAPG2, NEDD4L, NF2, NLN, NOP14, NOP56, NOP58, NOPCHAP1, NPAS2, NPM1, NPTXR, NR4A3, NRBF2, NRG3, NRROS, NSG1, NUDCD3, NUP155, NUP93, OCA2, OPA1, OSTM1, OTUD3, P3H2, PABPC1, PACSIN2, PAG1, PARD3, PARP1, PATL1, PCBP1, PDCD10, PDCL3, PDE4DIP, PDXDC1, PDZRN3, PELI2, PEPD, PER3, PGM2L1, PID1, PIK3CD, PIK3R3, PIP4K2A, PKMYT1, PLA2G6, PLAAT1, PLB1, PLCG1, PLEKHA5, PLEKHA7, PLEKHF1, PLEKHG3, PLSCR1, PLXNA2, PLXNC1, POLD2, POLE, POLE4, POLR1D, POLR1E, POLR1F, POU3F1, PPARGC1A, PPARGC1B, PPEF1, PPIA, PPM1K, PPP1CC, PPP2R5A, PRDM7, PRDX1, PRKAR1B, PRKCB, PRKD3, PRKG2, PRMT7, PRPS2, PRR5, PRTG, PRUNE2, PSAT1, PSEN2, PTBP1, PTBP3, PTMA, PTPRG, PUDP, PWP1, PYGL, QDPR, QPCT, RAB27A, RAB32, RAB38, RAF1, RAI1, RALY, RAN, RANBP10, RAP2B, RASEF, RASGRF1, RASSF3, RBM19, RETREG2, RGS1, RGS10, RGS12, RGS20, RHOQ, RINT1, RIPOR2, RNF144A, RNF144B, RNF19B, RNLS, RORB, RPH3A, RPIA, RPL22L1, RPP25, RPS14, RPS2, RPS6KA5, RPS7, RRP1, RUNX3, RYBP, SAMM50, SCARB1, SCIN, SCML4, SCUBE2, SDCBP, SEMA5A, SEMA6A, SERBP1, SERGEF, SET, SETDB2, SETMAR, SGTB, SH3BP1, SH3BP4, SH3PXD2A, SH3PXD2B, SH3TC2, SIN3B, SIRPA, SKP2, SLC15A4, SLC25A13, SLC25A33, SLC35F6, SLC37A2, SLC39A14, SLC45A2, SLC5A4, SLC7A1, SLC7A5, SLC7A6OS, SMCR8, SMIM7, SMPD2, SNAI2, SNCA, SNN, SNX30, SNX8, SNX9, SOAT1, SORL1, SPATS1, SPEF2, SPIRE1, SPRING1, SPSB1, SRSF2, SRSF6, SRSF7, SS18L1, SSU72, ST7, STARD10, STARD7, STAT1, STK32A, STK35, STK39, STX3, STX7, SYK, SYT14, TAFA5, TARS1, TBC1D16, TBC1D2B, TCFL5, TCOF1, TDRD7, TENT4A, TESK2, TGFBRAP1, THUMPD2, TIGAR, TM9SF1, TMCC2, TMEM201, TMEM67, TMEM87A, TMEM98, TNFRSF14, TNS1, TPPP, TRIM63, TRIO, TRPM1, TRPV2, TSC22D2, TSPAN14, TTF2, TTLL12, TTN, TTYH2, TTYH3, UBAP1L, UPP1, URB2, UTP6, VAV3, VDR, VMA12, VPS18, VPS35, VPS41, WASF3, WDR43, WDR72, WEE1, WIPI1, XYLT1, ZBTB24, ZC3H12C, ZCCHC14, ZCCHC9, ZFYVE16, ZFYVE26, ZNF106, ZNF114, ZNF410, ZNF622, ZNF749
Column: elife-63093-supp2.xlsx-reducedbound-Unnamed_23

Genes (210): ADD3, ADGRB3, AGTPBP1, AHCTF1, AHCYL1, AHRR, ALDH4A1, AMBN, AMN1, ANKRD27, ANKRD28, ANKRD33B, ANKRD55, APH1B, API5, APPBP2, APPL2, ARHGAP33, ARHGEF26, ASCC2, ATP1A4, B3GNT2, BANP, BARHL1, BICD1, BLM, C20orf144, CAPN12, CASP9, CBFA2T2, CCDC171, CCDC18, CCDC47, CCN3, CHD9, CIDEC, CLINT1, CNOT3, COL19A1, COL25A1, COL6A3, COTL1, CRISPLD2, CRNN, CSF1, CST1, CUEDC1, CWH43, DAPK3, DCAF7, DCAF8, DDAH1, DDX11, DDX39B, DDX42, DGKI, DIPK1A, DPY19L3, DUSP16, DYRK1B, E2F1, EEF2, EFHD1, EFHD2, EID2B, EPC1, EPS8L3, ERN1, ETFBKMT, FAM120B, FAM178B, FBXW5, FGD4, FMNL2, FNBP1L, FTO, FYN, GADD45B, GEMIN6, GIGYF2, GRK6, GSTM2, GTF3C4, GXYLT2, HCST, HLA-A, IDH3B, IER5, IGF2BP2, ILKAP, IMMP2L, INCENP, IRF1, IRX3, KATNB1, KCNJ13, KCNQ1, KIF3A, KIF3C, KIF5B, KIFC3, KLHL29, KLHL36, LAMB3, LARP1, LMAN2, LMBRD1, LRFN3, LRMDA, LRRFIP1, LRRK2, LRRN3, LYPLAL1, MAFB, MAGI1, MAP3K3, MAP3K4, MARCHF10, MARCHF2, MBOAT1, MEGF8, MEIS1, MITF, MRC2, MTMR3, MXD3, MXRA7, MYEOV, NAP1L4, NBAS, NCAPH, NDUFA7, NEU1, NFIA, NOP56, NOPCHAP1, NR4A1, NUP214, OR11A1, PCDH7, PDCD5, PDLIM4, PHF20, PIAS4, POLD1, POU2AF2, PPFIBP1, PPP4R2, PROSER3, PSG3, PSMC4, PTPRG, PTPRK, QPCTL, RAB11B, RAMP1, RESF1, RGS9BP, RHOBTB3, RLN2, RPS6KA2, RUNX3, S100A11, SASH1, SCLY, SDHA, SEC14L1, SEPTIN9, SETX, SGTA, SHISA9, SHROOM1, SINHCAF, SLC22A4, SLC22A5, SLC34A1, SLC67A1, SLC7A5, SMARCD2, SNRPB, SOWAHA, SPAG17, SRSF7, ST6GALNAC1, ST6GALNAC2, STRADA, STX6, SYF2, TANC2, THBS2, TMC2, TMEFF2, TMEM106B, TMTC1, TNS3, TPPP, TRIB2, TSSC4, UBASH3B, UTP3, UVRAG, VPS26C, WASHC4, WDR26, WDR27, WNT4, ZDHHC11, ZDHHC7, ZNF256, ZNF417
Column: elife-63093-supp2.xlsx-boundECM-Unnamed_21

Genes (209): ACTL10, ADD3, ADGRB3, AGTPBP1, AHCTF1, AHCYL1, AHRR, ALDH4A1, AMBN, AMN1, ANKRD27, ANKRD28, ANKRD33B, ANKRD55, APH1B, API5, APPBP2, APPL2, ARHGAP33, ARHGEF26, ASCC2, ATP1A4, B3GNT2, BAGE3, BANP, BARHL1, BICD1, BLM, C20orf144, CAPN12, CASP9, CBFA2T2, CCDC171, CCDC18, CCDC47, CHD9, CIDEC, CLINT1, CNOT3, COL19A1, COL25A1, COL6A3, COTL1, CRISPLD2, CRNN, CSF1, CST1, CUEDC1, CWH43, DAPK3, DCAF7, DCAF8, DDAH1, DDX11, DDX39B, DDX42, DGKI, DIPK1A, DPY19L3, DUSP16, DYRK1B, E2F1, EEF2, EFHD1, EFHD2, EID2B, EPC1, EPS8L3, ERN1, ETFBKMT, FAM120B, FAM178B, FBXW5, FGD4, FMNL2, FNBP1L, FTO, FYN, GADD45B, GEMIN6, GIGYF2, GRK6, GSTM2, GTF3C4, GXYLT2, HCST, HLA-A, IDH3B, IER5, IGF2BP2, ILKAP, IMMP2L, INCENP, IRF1, IRX3, KATNB1, KCNJ13, KCNQ1, KIF3A, KIF3C, KIF5B, KIFC3, KLHL29, KLHL36, LAMB3, LARP1, LMAN2, LMBRD1, LRFN3, LRMDA, LRRFIP1, LRRK2, LRRN3, LYPLAL1, MAFB, MAGI1, MAP3K3, MAP3K4, MBOAT1, MEGF8, MEIS1, MITF, MRC2, MTMR3, MXD3, MXRA7, MYEOV, NAP1L4, NBAS, NCAPH, NDUFA7, NEU1, NFIA, NOP56, NOPCHAP1, NR4A1, NUP214, OR11A1, PCDH7, PDCD5, PDLIM4, PHF20, PIAS4, POLD1, POU2AF2, PPFIBP1, PPP4R2, PROSER3, PSG3, PSMC4, PTPRG, PTPRK, QPCTL, RAB11B, RAMP1, RESF1, RGS9BP, RHOBTB3, RLN2, RPS6KA2, RUNX3, S100A11, SASH1, SCLY, SDHA, SEC14L1, SEPTIN9, SETX, SGTA, SHISA9, SHROOM1, SINHCAF, SLC22A4, SLC22A5, SLC34A1, SLC67A1, SLC7A5, SMARCD2, SNRPB, SOWAHA, SPAG17, SRSF7, ST6GALNAC1, ST6GALNAC2, STRADA, STX6, SYF2, TANC2, THBS2, TMC2, TMEFF2, TMEM106B, TMTC1, TNS3, TPPP, TRIB2, TSSC4, UBASH3B, UTP3, UVRAG, VPS26C, WASHC4, WDR26, WDR27, WNT4, ZDHHC11, ZDHHC7, ZNF256, ZNF417
Column: elife-63093-supp2.xlsx-boundECM-Unnamed_22; elife-63093-supp5.xlsx-ECMdegs-MITF-X6_vs_EVSkMel28-Unnamed_36

Genes (9): CDH1, CDH2, ITGA2, MITF, MLANA, MMP15, NGFR, SERPINA3, TGFB1
Column: elife-63093-supp6.xlsx-Sheet3-Primers_used_for_RT-qPCR
Caption: from Dr. Kazuhiro Murakami (Hokkaido University) (Magnúsdóttir et al., 2013). The microRNAs targeting MITF (**Supplementary file 6**)  Primers used in this study

Genes (67): ADAM19, AKT3, APOD, APP, ART3, B3GNT5, BCL6, CAV1, CAV2, CD44, CDK6, CLASP1, COL27A1, COL4A2, COL5A1, CSGALNACT1, CSPG4, DAG1, DDR2, DOCK5, EDIL3, EPHA3, EXT2, EXTL1, FOXC1, FREM1, FSCN1, FUT8, GALNT2, GALNT7, GNS, GSK3B, GXYLT2, HEXB, HTRA1, ICAM1, IGF1R, ITGA1, ITGA3, ITGA9, ITGB1, ITGB3, ITGB5, LAMB1, LAMB3, LAMC1, MAN2A2, MMP16, NFKB1, PAWR, PDGFC, POFUT2, PREX1, PRKCA, PXN, SDC2, SDC4, SERPINE1, ST3GAL1, ST3GAL2, ST8SIA1, STT3B, TIAM1, TNKS, UGGT1, VCAN, WARS1
Column: elife-63093-supp3.xlsx-BoundECM-Unnamed_17; elife-63093-supp3.xlsx-BoundECM-Unnamed_18
Caption: published MITF ChIP-seq data from COLO829 (generated using the same antibody as used here) (**Supplementary file 3**)  MITF ChIP-seq targets in the COLO829 cell and bound ECM genes

Paper: PMC7857731 (part 1 of 5)
